Paper: PMC3462109
Gene lists read by software from the paper's tables and supplementary files (Rummagene). Names were converted to human gene symbols, whatever the organism studied; row order is not kept.

Column: 1477-7827-10-72.nxml--Symbol_1
Caption: the IPA miRNA Target Filter software. This group of miRNAs is regulated between day **3**  Cross validated miRNAs and their selected target genesVIMRHOBIRS1TUBB2ASPARCPIK3R1MYBL2COL5A3COL5A2COL4A1COL1A2COL15A1NFKB1FOXO1FOXG1CDH1TRA@TIMP3NOTCH4KRASHOXA11GATA6ESR1CDKN1BBCL2IKBKBHOXC8ANXA1MTORIGF1RFGFR3TXNIPTGFBR1LDLRE2F3ADORA2B
Genes (36): ADORA2B ANXA1 BCL2 CDH1 CDKN1B COL15A1 COL1A2 COL4A1 COL5A2 COL5A3 E2F3 ESR1 FGFR3 FOXG1 FOXO1 GATA6 HOXA11 HOXC8 IGF1R IKBKB IRS1 KRAS LDLR MTOR MYBL2 NFKB1 NOTCH4 PIK3R1 RHOB SPARC TGFBR1 TIMP3 TRA TUBB2A TXNIP VIM
